Paper: PMC9297641 (part 58 of 92)
Source: Rummagene, which extracts columns of genes from supplementary tables. Genes are given as human symbols even where the study used another organism, and not in the table's order.

Column: 12920_2022_1306_MOESM3_ESM.xlsx-GO_gene_sets_used_in_the_GSEA-Unnamed_149
Caption: Additional file 3. GO and KEGG gene sets used in the GSEA
Genes (889): CHRNA9, SLC3A2, TOMM22, IL18, FAIM, CLDN11, KCNB1, MAP1B, PDK1, RAB3D, CUL4A, AP4B1, NME1, SOX8, SNRPC, RIN3, CCL3L3, CAMK2G, LIMA1, PIM3, MYH9, ARRDC3, STX1A, MTHFD2L, KCNJ5, PIGS, COL12A1, CAV1, SCN5A, RAC1, ST3GAL5, POM121, CD164, PRPS1, ARID1A, KDR, FBXO38, MCC, PRKCD, AMMECR1, AEBP1, CHRNA6, OTX2, BAIAP3, RNF168, IFITM1, SLC40A1, GSTZ1, CFI, HK2, RPL6, FBXW11, GCDH, SMPD1, CD2, LMO2, OR10C1, PSEN2, DHX37, ADIPOR1, WNT7A, GALT, DMXL2, B4GALT6, UXT, KSR1, STAG1, SERPINA1, MAPKAPK3, KCNAB3, PTPN18, CD40LG, BMP2, DDX6, ATAD3A, GRSF1, APRT, BGLAP, LITAF, NT5C, PSMD10, TMEM39B, ZNF462, DGCR6, EDARADD, FGF18, IRF5, ETNK2, ANAPC4, CNKSR2, TPM3, IGLL1, AUH, TRNT1, ASPM, INS, RAP2C, ANG, SERPINH1, TNF, SOD2, DNAJA1, CTLA4, EPS8L1, PKIA, SBF1, AQP2, LMNB1, NUCLEOLIN, OSGEP, GRB2, DLST, LAMA2, RERE, LMO4, CALM2, EBP, RDX, TBP, RYR3, HCLS1, JPH3, WDR35, HDAC2, PNKP, AFF4, CFLAR, KCNAB2, GOT1, GFRA4, MT1E, PPP1R9A, HMMR, RAB27A, NMT2, ACP2, BCL6, PKHD1, FBXL17, NEK9, LUC7L2, CPT1C, RYR2, MUC1, DNAJC3, TINF2, LACRT, SERPINE2, SH3GLB2, VPS18, FANCL, MBD5, POMC, GTF2H5, TUG1, PEBP1, TARBP2, CST7, HGF, BIN1, PPP1CB, RFX3, SAMHD1, TLR9, LASP1, PLEKHA3, ASAH1, RAB8B, MYLK, CDC25A, LIG3, ITGB4, ZNF41, TSC2, PPARA, MEIS2, HSP90AB1, SOX10, FBXO31, SEMA3C, FLNB, PFDN4, WDR19, RANGAP1, SLC1A4, MYL2, SH3PXD2B, NEXN, GALNT17, PFN1, SLC22A4, EXOSC9, HLA-DPA1, CD79A, RRN3, RBPJ, ALMS1, PINX1, RAPGEF6, PRKACB, CHSY1, PSMD12, CSTA, DHX38, RIPK1, FRAS1, SLC7A1, SLC20A1, INPPL1, CNTN6, CPNE6, IL1RAPL1, TMEFF1, IGF2R, DYNLL1, IL15RA, PPARG, SEC22C, RNASEH2A, NTRK2, RAC3, MCTP2, PHB1, POLR3A, SHMT2, P2RX4, AXIN2, NPC1, PLS1, PHF23, GATAD2A, LYN, MRPL15, TMSB10, GTF2F1, HAT1, OPTC, CPAMD8, PTPRC, HSD17B4, LFNG, MGAT2, KIF5B, NRP1, TRPV6, RTTN, PDCD4, PRPF31, ALS2, ANXA9, CD81, HELB, TNFRSF4, NFKB1, CD244, COL7A1, GHRL, MTRR, GPR78, S100A11, MX1, KLRD1, DYNLT1, MSX2, MAPK1, MEFV, CCNG1, GABRB3, P2RX7, IKBKG, LGMN, NR1D2, ALDH1A2, SEMA6B, RGS4, TFAP4, SMAD7, SOD1, SUPV3L1, LPP, CAMK1D, SGCG, IRF4, RASSF3, IFIH1, PPP2CA, RBM23, UNC13D, TRIT1, HK1, MAP3K7, ZFP36L1, STOX1, RIT1, NTN1, SFTPD, MAG, NANOS1, IL27RA, BAZ1B, HTATSF1, IREB2, IGFBP6, THBS1, JAM3, BAP1, CBFA2T3, FIGNL1, IDH3G, ALKBH1, APOC2, NUDT16L1, YY2, PDLIM7, RIC8A, ZP3, HSPB2, CCL2, EHMT1, TEK, HMGCL, SEC24D, GLRX2, RIPK2, ATP7A, OR13A1, GRIN2B, WNK3, MC1R, C5AR1, CYP11B2, ENPP1, SLC6A8, PBX2, NRBF2, ST13, CHMP4C, GSK3A, KIF5C, SRC, PSMC6, TBC1D23, LRP5, MKRN3, STAT3, NR4A2, SIPA1L1, PINK1, SIX4, IFT20, NR2C1, SLC8A1, MRPS6, PSMD11, PGAP1, HECW2, VEGFA, MID1IP1, PTEN, RPS28, TNNT3, APCS, PRAM1, PRKCA, SREBF2, WDFY3, ZBTB16, MTM1, ITGA4, MSH4, ANK3, ALG12, TTC8, OR5AU1, SMC3, KCNK9, PLAGL1, LIMS1, PNKD, EIF2AK3, PSAP, PGM1, TBC1D10A, ARHGEF2, CUL4B, TGFB1, DNAH17, GALNT11, PEX12, ERCC3, MYO5A, STEEP1, S100A8, CCL8, REV3L, TUBB2B, MYLIP, RNF113A, DNAH8, PKD1, B4GALT7, ARMC5, MAD2L2, REPS1, SLC35D1, OGT, ATP6V0A2, TEX10, PHIP, HLA-DPB1, HCFC1, AMIGO2, DNAH5, ACADVL, LRRC56, PHF21A, NSD1, TTC7A, PHYH, RUNX1, ATM, AGTR2, MAF, HIP1R, PIK3C2A, HBB, TARDBP, PPM1A, RPL23A, CEP57, NEU1, PTK6, TIPE3, GBF1, IFNG, CNNM2, SAC3D1, HMOX1, DNASE1, TRMU, SMARCB1, SFRP2, TWIST1, APEX1, SYNJ1, NF1, TREH, NPR2, MBTPS1, BSG, HAO2, AURKA, WDR77, TMEM127, KCNN1, CYP21A2, ARMC10, HSPB3, LRSAM1, TCP11, SAR1B, PLCG1, FANCB, SLC26A6, RYR1, RPS27L, UNC119, FANCG, ING4, IL6, LEMD3, TCF3, SCARB2, WARS2, TP53, SV2B, MRPL38, TRPC6, STAT1, BBS2, TCOF1, MTX2, BRIP1, PSMD7, PRKACA, SCN10A, GNB3, ATP2A2, PEX5, RAD1, NEDD9, SRP54, TNFAIP3, HCCS, NR1H4, PRKAR2B, TICAM1, ATG10, PGGT1B, BAX, ATP6V0C, GATA4, GREM1, ATP10D, NPM1, B3GAT1, POMGNT1, XRCC4, PTPN9, DDX28, KLF9, ERCC6, TAX1BP3, STX16, TPR, IFNA13, ATP6V1E1, CD207, SNX10, DCX, NSUN3, LTBP3, CEP164, PSMB10, HOXD4, JUP, GNE, NUP214, FLNA, TPM2, TNFSF4, LAMA5, FREM2, CDC42, SLC9A4, DCLRE1B, HCK, ADAM9, NAGK, PPP3CA, NOG, KIT, MID2, ALX3, B3GAT3, G3BP2, ESAM, GSK3B, KIF21A, TSEN2, SIAH2, RNF185, MCM8, CTNND1, ATP6AP2, RPL5, RUNX2, PIK3CA, RPS7, TFDP3, PITX2, IL1B, NFYB, IGF1, ELMOD1, HSPA5, CNOT7, UBE2D3, MYLK2, CPAP, SLC12A6, PNPLA2, MAN2B1, PSMC4, TNKS2, ATP7B, ANTXR1, CRIM1, CENPF, AIP, IQGAP1, WDR46, MAPK13, G6PC3, TRIB3, TYMS, SLC2A4, PRMT2, SLC35B2, PEX13, WNT3, TIMM8A, DNMT3A, TNFRSF10B, COL14A1, PEX1, SPHK1, FIS1, RGPD1, DNAJC13, MPL, USP9X, ZC3H12A, RNASEL, LRP6, KNTC1, PQBP1, TSC1, SHH, PAFAH1B1, UBQLN4, GDF3, SBDS, POLR3B, CCDC66, DYRK3, CIDEC, RTP4, MBTPS2, STARD13, SRD5A2, NDEL1, NTSR1, PAK3, RAD21, DRD3, HIRA, GPSM2, GRINA, ITSN1, RFC2, XCR1, OTUB2, HLA-A, SON, PIGZ, GATA3, DONSON, HOXA9, ACSL4, CLIC2, PDCL3, MADD, MAP2K1, WNT10B, HDAC4, SRF, FOXC1, LBP, DCPS, UBE3A, OPRM1, PTPRG, SCG5, NFE2L2, CALR, CD276, HRAS, TCF4, ANKRD55, ID2, EEF1E1, TXN, FZD2, PSMA3, SYT15, MIF, XPC, CLEC12B, ODC1, GAP43, OR51T1, HIF1A, RNF5, KRTAP1-3, OR5C1, STK11, ALOX15B, NEUROG1, IL6ST, SPTBN4, SCN9A, VPS35, ATRX, CD40, LDB3, TREM2, PDE4A, RSAD2, NUP107, ZNF205, FANCA, OMD, SQSTM1, RRAS2, BBS9, KLF4, RAB11A, BRAF, ARL2, PTPN1, LMOD3, TBCD, GJA5, VPS16, NCF4, IGFBP5, SEMA7A, PEX3, CACNA1A, PDK4, THUMPD2, RPL38, PCSK6, UBE2L3, MDM4, SH2D1A, KISS1R, PTPN22, ERCC4, ERCC2, LMBRD1, TERF2IP, TTK, NDUFS7, PSMB9, NFYA, RPS6KA4, CTCF, ELMO2, CD34, CD247, CDC14A, MMAA, TRIP4, SGPP1, CLEC4D, C1QA, GPC3, COG8, TGFB3, TMCO1, HCN3, TMEM100, RASA1, XK, KCNN3, TRPV3, ESPL1, MMP1, MYOM2, CORO1C, NANOS3, FGF9, WIPF1, WT1, UCHL5, MED12, KDELR2, RILP, BPGM, SPTBN2, EP300, GDI2, PSMF1, KISS1, HSP90AA1, DYNC1H1, MFAP4, PTS, OR10J1, SPTA1, RASA2, DDX3X, SLC38A1, SRY, PEX14, RTN4, ATG9A, SESN2, ANAPC7, PLEKHG2, VEPH1, VPS11, CHMP5, TF, OAS2, PLOD1, RAB14, ARL8B, GPR35, PLA2G3, PRKAG3, ARG2, CACNA1H, RUVBL1, SERPINB8, PELI1, NR3C2, PIGV, CDH1, RRAGC, ISLR2, IQCB1, MICB, PLA2G6, DKK1, ARHGAP21, BRCA1, IL10, CYBB, GNB5, ACBD4, TRIP13, FRMPD4, DPAGT1, DPM1, SLC37A1, PDGFRB, ODF2, PCBP2, CD80, NOTCH2, FTSJ1, TMEM38A, LMAN2L, CLTC, GTF2IRD1, L3MBTL2, ANKRD27, YWHAE, SKIC2, CRTAM, SDHB, SMARCD1, DGCR2, BCL11A, MECP2, TLR3, CD200, IGFBP4, INSR, ABCG5, TAC3, TBL1XR1, EPX, NKX3-1, RPL14, PVALB, MYL4, TOMM7, SUCLG2, SET, CASQ1, IL2RA, RIOK2, PIGA, SLC39A9, ARHGEF7, PRKAA1, PARN, SDHA, SLC5A6, PGM3, ATP1B2, RGN, PIGY, NGFR, PTPN11, IFT172, ADA, PRRT2, IMPACT, MTHFR, ACVR1B, TGFA, RPS24, CLIP1, SIM1, TERT, SLC12A2, PKP2, PPP1CC, LMNA, PHOX2B, BCL2, MFN2, RPL35, EVC2

Column: 12920_2022_1306_MOESM3_ESM.xlsx-GO_gene_sets_used_in_the_GSEA-Unnamed_150
Caption: Additional file 3. GO and KEGG gene sets used in the GSEA
Genes (888): PTPN11, PLCG2, LRP1, CARD11, SUCLA2, CCL3, ING5, ARRB1, GJA5, UNC93B1, NSF, CXCR3, SLC12A2, PIP5K1C, SV2A, FGF23, C1QBP, TACR3, UGDH, DYNC1H1, EEF2K, EXOSC9, DNAH5, REEP6, DAG1, DVL3, ALMS1, PGAM4, HELB, TCEA1, MMP9, SAA1, KCNJ2, INSR, POPDC2, PKD2, BCL3, MLH1, GSTM2, PDGFRB, NRAS, KIF14, HYOU1, ELL3, FZD2, THBS3, NTRK2, ALKBH5, GSK3A, RRAS, RTN4RL2, HTR2A, CA4, HGF, PLAGL1, CTNNBIP1, LATS1, TNPO3, TCIRG1, ANTXR2, F8A3, PRKAR1A, AQP1, XYLT1, GLI3, GPC4, HCN1, PCNA, ZNF41, KGD4, RAD51C, FBLN5, OR2T2, AP3D1, ARG1, PPP1R12A, STAT5B, VPS13C, HAVCR2, DNASE2B, ARSB, CPT1C, ACVR2A, LRRK1, RYR3, RAB27B, NRP1, CD2AP, TRPM2, ACOX2, BUB1, WDR19, LZTR1, PFDN5, CAPN3, TMPRSS7, COXFA4, IFNG, SCN9A, INS, DNAJB6, ACTG2, BBS7, LEMD3, SMURF2, PKHD1L1, TUBB2A, TRIM21, KIF5B, MYC, NR0B1, HOOK3, RAB23, ST6GALNAC5, SULT2B1, ASNSD1, DHH, CIC, DERL2, BMPR1A, KCNK6, SND1, CLEC4G, IFT172, BAZ1B, SCEL, HLA-G, PSMD13, ATG3, CDC25B, XPNPEP3, KLHL7, MYLK, SVIL, SYT3, MAS1, ACTN2, SUZ12, BCL2L1, NDUFS4, APC, GDAP1, STAT3, CLIP1, PKD1, NFYC, PDE4D, TUBB3, ZDHHC7, NUP107, IGFBP6, GABRA5, STIM1, SNRPB, TRPM4, TNF, PIK3R4, FGFR3, VANGL2, TYROBP, PPP2R1B, CDK5RAP2, COQ9, FBXL3, HBD, CHRNA9, SLC2A1, ARL3, TNNI3K, CCNB1, HNF4A, UBE2B, MYADM, ABCA1, VEGFA, SUMO1, TLR3, ADAM15, WDR26, PEX10, UBA52, SERPINB7, SERINC1, SLIT2, APOA1, OR2A5, CAPN5, AQP7, LDB1, SYT17, LMAN1, CCL13, UBE3A, ODC1, PRKACG, LGALS9, TGIF1, PSMB10, SLC35B4, CLDN17, CALM2, PTN, PEX26, WDR35, ITGB1BP1, IL1B, CD96, B4GALT7, ANXA7, LRRTM2, CFLAR, PRSS12, HBB, RRAS2, NME2, CLCN7, RAD54B, NFKB1, MIF, HLA-B, TRMT1, MAPK8IP1, ADA, BRD7, RPS6KA3, SNAP25, PPP1CB, TAF1, MYOT, SYNJ1, MKS1, PRAM1, HK1, GLRA1, PIGH, RPA1, OR2A2, CCR2, TRIM46, ZNF703, RAC2, RERE, C1QB, GUF1, RASA2, CACHD1, KCNN2, PKHD1, DONSON, MAX, LIN7A, RUVBL1, SHARPIN, ATP2A3, NR1D1, PTPN1, PTDSS1, REV3L, UMOD, G6PC3, PHGDH, WNK2, SLC35D1, MFHAS1, NLN, TREM2, SLC4A4, SRP68, KREMEN1, MYL2, NRG1, PRKCD, BAIAP3, RRAGD, PRSS3, PAM, RACGAP1, IL12RB1, MEN1, ARHGAP21, GFM2, STOML2, FBXW11, PXN, ARSG, BCL10, NUCB1, KCNAB2, LCMT1, GNB5, SLC9A7, B4GALT6, MRPL22, RSRC1, UBE2N, SLC35A2, PAK6, UPF3B, S100A1, GRAMD1A, PIK3C2A, HSD17B7, CANX, BAD, UCK2, EVC2, FANCD2, SLA2, NDUFS3, TMCO1, RPL7, PSMD11, HCLS1, GBX2, OGT, LEP, BDNF, POLR3H, PYCR1, SRY, PER2, RASIP1, PI4K2B, DOCK7, RPL5, TIFAB, PBX1, WDR81, PFN2, HOXC13, USP9X, TRIM5, COL11A2, APOBEC3G, XYLT2, CXCR4, CXCL10, PTPN2, HACE1, GAS2L3, PPP2R3C, TBXA2R, PDE6D, SATB2, PIK3R1, PRMT1, TESK1, RPL24, IL1RAPL1, ROCK2, SAXO6, TRPV6, PAFAH1B1, SPINT1, STEEP1, FAM111A, TWIST2, SLC25A19, P4HB, PSMD8, PTEN, GOLPH3, WDR73, TFAP2A, SORBS2, NGFR, MYH3, SLC25A14, CAB39L, RAI1, PKLR, GNAS, NUP43, ABCA5, THOC1, FBXL17, TALDO1, TTC19, ANAPC4, VPS13D, SPP1, BCAR3, DNAJC10, PIN1, VPS33A, PBX3, OPA1, GNB3, CAV1, YEATS2, MCC, AAAS, CCNE2, XK, SLC6A1, RYR2, LBR, HPN, USP18, IL6, GNG3, CD44, ARL2, TFRC, MMAA, SMARCB1, FHL5, SOX13, PEX16, FAS, CLTC, TGFBR1, ATP1B3, PRKG1, FKRP, SPG21, CHN1, SLC23A2, CPZ, MDK, GAPDH, NF2, TNFRSF14, DNAJA3, MX2, MC1R, ATP6V1B2, FTH1, PHYH, MAP2, PACS1, CASP8, FKBP10, ALG12, MMRN2, CP, CAV2, SLC44A4, BCL11B, EED, IGFBP1, AURKA, OAZ1, TNKS, CNKSR2, KIF5C, KCND1, SSB, SYCE1, MAN2B1, JAK2, BRCA1, IQGAP1, LRRC32, CCNG2, CD99L2, YY1, MT1F, SDHC, BMP2, SIRT7, TRAK1, DTL, LEF1, ST6GALNAC4, HLA-A, DUSP21, HSPA8, TRIM68, EFNB1, TERT, POMT2, PIGC, OR2H2, POFUT3, MAG, FANCA, SUMF1, CD46, TCF7, USP10, RPS29, SAV1, SNX14, HNMT, PTPRJ, TRAF6, GALT, MAP2K4, B4GALT5, ATP7A, MMP2, TGFB1, HCFC1, IRS1, CALM3, ITGA6, NUBP1, DGCR6, RUNX1, YWHAE, SLAMF1, UNC119, LETM1, WASL, PPARD, PRPF19, HIF1A, PCBP2, PSAP, IL1RAP, CDK10, RANBP2, FURIN, SLC39A13, IDH1, SMURF1, PSMA4, GBA1, CREBBP, GRB10, PLA2G6, PLD1, TP53, SYK, ZXDC, COG6, SUV39H1, UBB, TRAIP, SMAD3, SIX5, HSPA1L, ITGB5, MFGE8, RPS28, STK3, NEK9, SMPD3, RPL15, SLC11A2, IFT80, PKP1, AXL, GNPTAB, ERCC8, AP2S1, ERCC4, ATP6V1E1, TRRAP, PLA2G10, ACACA, DACT1, LTBP4, SHH, STAT1, ATR, OSGEP, ERCC6, ASXL2, PERP, ADIPOQ, LGALS1, NF1, TSPYL5, SPTLC2, GLUL, SIPA1L1, OGDH, SLC6A9, ENPP1, KRAS, STXBP1, NODAL, RCSD1, HSF1, EIF2B4, RAVER2, PINK1, MBP, IRF5, SMARCD1, GPR132, UBE2T, RAD21, ZNF580, STAR, ETFDH, ARL13B, PLVAP, ZDHHC2, GPR162, CORO1B, GTF2E2, DOCK10, PLXNB1, RPL11, CACNA1D, BPHL, PML, GSK3B, PSMC5, ANTXR1, SET, CLDN1, MCM6, TTN, BRIP1, SLC12A5, NSUN5, GCG, LRP5, IGF2BP2, TFCP2L1, NPM1, LCP1, CD40LG, RARB, RBMX2, KCNJ8, L1CAM, SLC29A2, CNNM4, CAV3, BRSK2, ITCH, PSMD12, ZW10, NPTN, MAP2K5, HSFY1, SLC13A5, B4GALT1, MAP3K1, PYCARD, TESC, THRA, RSAD2, ZFP36L1, HLA-DPB1, HLA-DQB1, TMEM126B, TBL1XR1, DDOST, WNT10B, TMEM67, ST3GAL3, MTHFD1, UTP20, CPT2, NR1D2, GRIA2, IFNA14, PARS2, PTGES2, SETD1A, SETBP1, FADD, EBF3, NMNAT3, CTCF, IKBKE, FOXP3, POLR3A, EBP, USP47, HIRA, HIP1R, SPHK2, PDE4B, SMAD1, MRPL36, P2RY1, MUC2, ABCB1, CRB1, PKD2L1, RPP25, RFT1, MSH5, SRPK1, CDK5RAP3, GUCY1A2, SCT, TPR, QRSL1, CALCA, HSPG2, RCN3, ABCG8, CHMP4A, CLDN5, PECAM1, NFKBIA, MEF2A, PNPLA2, SETDB2, HRH1, DYRK1A, ESR1, RSPO2, TIMP2, UGP2, GOT2, KIFC3, SCARB2, MAD2L2, HOXD9, METTL2B, GTF2H1, PRKCA, COL4A1, TRIP13, LIG4, MAP2K1, DOCK8, AIP, B2M, HELZ, SEMA4A, MDFI, MTMR14, HES4, PECR, PIK3CA, CDC5L, SLC8A3, AKT1, BTK, SQSTM1, INSM1, TBP, RAD51, ALG8, HLA-DQA1, CDKL5, LMNA, TBCCD1, SOS1, HES6, CRB2, WDR55, NONO, SLC29A3, MYOC, MAB21L1, ATP6V0A2, CREB3L1, SCNN1B, CDSN, DOCK6, USP8, SDHB, INPP5B, TNFSF4, CTLA4, CENPH, MAGEL2, IGF1, PDK3, DZIP1L, ATP1B2, PPARA, WDR48, CHST11, CHD7, SEMA5A, CDH23, HSD17B4, SERPINB5, TGDS, SLC25A24, PRPF3, BCAS3, ZNF45, IL12A, CEACAM1, STAG1, TM7SF3, LAMP1, DNAJB1, ABHD6, TSC1, PLA2G12A, PLEKHN1, MTX2, CD86, PPP1CC, PREPL, OR7G2, SLC34A3, RAC1, RAD54L, NFE2, P2RX7, YBX2, SCARF1, NR2C2, TFR2, SV2B, FANCC, PTPRN, ZBTB16, MRPS5, UBE2D3, SLC6A20, CFL2, PODXL, HPX, HCRT, LAMA2, OXTR, PRKCG, TMSB4Y, ANKRD11, POT1, UTP14C, RPS25, MEFV, TLR4, CDH2, MYOZ1, DPAGT1, RPS27L, LBP, RBM15, AEBP1, BMX, CHMP4C, MCM4, NFYB, FZD5, SRC, SFRP1, DYNLL1, TRAPPC6A, RELA, INPP4A, GRIK2, STX19, TRAPPC6B, PROC, NUMA1, LMOD3, ATXN2, MAP2K2, ELN, CD28, ACBD5, MAPK10, IRS2, VASP, MRPS22, BAK1, TRPV4, MCM3AP, SH3GL1, BMP7, BAP1, STX1A, SH3GL2, PLEKHA1, PRDM1, PIGO, MAFB, DPF2, NOTCH2, HSP90AB1, RPLP0, NOG, NANOS3, PIGV, ATP8B1, TOP2A, DERL1, POLA1, ARL13A, RBM22, GATM, VEGFB, SYDE2, CEP57, RNASEH2A, RAB3GAP1, PHF21A, EXOSC3, MYH9, BLOC1S3

Column: 12920_2022_1306_MOESM3_ESM.xlsx-GO_gene_sets_used_in_the_GSEA-Unnamed_151
Caption: Additional file 3. GO and KEGG gene sets used in the GSEA
Genes (886): TBX20, STX7, ECHDC1, TWSG1, RPL13, ANXA7, BSN, TACSTD2, GSPT1, PDPK1, ARHGAP18, TIMM13, FANCB, GALNT2, IREB2, B4GALT7, ZFP36L1, RNF113A, SDHB, AMMECR1, SREBF1, TP53, PIGN, IL10, SLC6A6, TRIM67, INSR, RNF31, CP, RB1, PSMA1, IDS, EPS8L1, TKTL1, NR1H2, DAZ3, SLC39A8, CD74, C1QA, OCRL, IQGAP1, MYD88, SLC16A3, CHMP7, PPA2, DYNC1LI1, ZIC2, POLR3A, INHBB, HK2, TSR1, STK36, MSRB3, HMOX1, KLF7, NRP1, CENPF, PPT1, FOXC2, AGPAT5, NBL1, GPD2, APOA1, HLA-B, TRIAP1, CYBB, ERCC6, ARG2, BAIAP3, ANKRD11, TAF2, IL12RB1, ZFYVE1, MUC4, RPA4, TNFRSF13B, PIK3CB, JAK3, DLL1, SMAD2, PEX13, SYNJ1, PIGO, CACNA1H, NDUFS2, CD6, PEX16, VGF, ROBO3, UMPS, RPL15, CBL, PSMD9, APRT, PSMB6, VPS4B, ARRB2, CARD11, PTPRZ1, KISS1R, SLC18A1, GSN, RASAL1, ELOVL2, RANGAP1, SPTBN4, PLXNB1, RIF1, MED25, AIFM1, PRKCD, P2RX1, PEX1, WNT1, KIF1B, LGALS3, ACADS, VCAM1, ARRB1, PTPRQ, SCN1B, ERLIN2, SULF2, IRAK4, EIF2B2, AQP1, CHTF18, FGD3, HOXB4, PKP2, SLAMF1, BAX, HSP90AA1, CLEC3B, PTPN6, ATP6V0A2, COL1A1, GRB14, CACNA1E, STAT3, CBFB, SLC39A13, ROCK2, VGLL4, KLHL9, CITED2, PPBP, MAP1LC3A, OR10H3, SLC13A2, KRIT1, ITM2A, PENK, GREM1, PTPRK, TM7SF2, ELN, AHCY, TBX22, NF2, HCRTR2, GAL3ST2, FTSJ1, CAPZA1, TBP, SNRPN, PPARG, SMU1, PLEKHA4, NUP188, HOXB2, QTRT1, GATA1, DDIT4, SDHC, NPR1, HNF4A, TRPV3, PIGF, FLII, GJB1, PSMD12, ISL1, HMGB1, PEX12, NDST1, REPS1, RPS26, C19orf12, TLR4, TMPRSS9, AMIGO1, CD99, PTCH2, TBC1D22B, TEX10, WASL, CA4, BTK, TNFRSF1A, BAZ1B, TPM3, BMPR1A, SMARCD1, RHBDF1, PRKCE, MARCKS, GPC4, WT1, PHF23, POU3F4, TNPO1, DHDDS, MYO1A, SPIRE2, DAG1, PEX11B, TRHR, ZC3H12A, MAP3K7, AP3B1, CLTC, SYAP1, PRKX, TRIM62, MRPL34, GNRH1, SLC18A2, SLC27A1, SPOP, LHPP, GPR149, GRIK5, DNAJC19, NVL, IDH2, LAMP2, GTF2H5, HSPD1, SMO, ITGA3, HSP90AB1, SKI, PROKR2, MFAP4, WAC, MOAP1, AZGP1, RPS27A, MBTPS1, SUMF1, SIAH2, HCN1, SHH, HLA-DQA1, KDELR2, NCAPG2, SCN3A, PBX1, NEFH, NFYC, NEFL, IMPG2, SULT1A4, HELLS, ASXL2, NOVA1, GOLGA4, PEX10, HSPB1, CHD7, WDR19, RALGPS2, SRP54, ULK1, UBE2V2, FOXP3, PPARD, TRAF6, SMARCE1, SOS1, DEGS1, PIGY, HTR1A, SCARB2, ACOX1, PICALM, NEK1, TGFA, PRDM5, GABRD, GEMIN8, PABPN1, NLGN3, ERBB3, PRKACA, EEF1A2, HEMK2, INPPL1, CASP9, TEK, EHD2, SETD3, BUB1B, TAF15, NAP1L5, CLIC5, PPP1R3D, SNRPB, APC, NCK2, SLIT2, CEP290, AURKB, NDUFS4, RAB1A, PPP1R3A, PPP1R15B, SRCAP, TMCO1, RPL11, TRAPPC4, IPO9, USH2A, SFRP1, FOXP1, POLE, PSPC1, OR5K2, PEX6, HLA-DQA2, PKD2, TICAM1, PPIL1, SIRT6, B4GALT5, TSPAN7, UBE2G2, ATP7A, FANCC, ACTR8, HSD17B4, PYCARD, SPHK1, DOCK7, AMOTL2, SLC7A6, TNFRSF1B, PLA2G3, TNNI3, SCN5A, RPL18, NDUFA13, TGFB1, ITGB1BP1, HBA1, FBXW7, LAMB2, FGF17, ABCC6, MLH1, RRAS, SLC6A11, ALG12, HMGA2, PIAS1, STIL, TK2, LPL, SS18L1, LGALS9, PPP1R12A, TNFSF15, CAMK2B, CD40, MAPK7, SUOX, MKRN3, SMCHD1, UBE3A, NCOA4, UTP20, MYOD1, PTK2, STAT5B, SCAMP1, CD40LG, HESX1, MGST1, FBXW11, FRMPD4, SHC1, TWIST2, LYN, ZNF41, GUCA1A, SEMA3B, TOP2A, NHLH2, HSPG2, ZFYVE19, VDR, POGZ, IRF7, TSC2, MT1G, KLF4, CDC20, CCND1, PDGFRA, UBE2T, GDF5, MAP2K3, DNAJA1, COG7, SLC30A10, STAG2, CD96, ABCE1, RIMS2, GALNT9, PTPRN2, OR52N1, WNT3, IL1RAPL1, ACE2, AEBP1, PKN1, ABCB11, PFAS, DOCK5, PHF20, CLPB, IFNA16, ATP2A3, PPARA, VAMP1, NADK, IFNG, RPL5, FANCL, TTK, NOS1, INCENP, GK, PLCG1, EXOSC9, AP3D1, RRM2B, PELP1, P2RY10, ACD, RASA2, SLC16A2, VIL1, F11R, JUN, DNAI1, MAD2L2, GPR179, TMED5, PTRH2, UBE3B, UBE2V1, MX1, KHSRP, POPDC1, MYF5, RPS6KA1, DYNC2LI1, PSMC6, KRAS, NKD1, OR7G3, CHAC1, OVOL2, USP8, ACLY, PNPT1, SLC11A1, DMD, PEX7, PURA, IRS4, FLCN, SHOX2, MRPS34, TNFSF18, RPS6KA5, ZDHHC9, CACNA1D, SLC25A19, HSPA2, NCOA3, SP1, PLAU, RAC1, MDM2, SH2B1, PSMD13, FKBP10, FLNB, IMP4, KCNJ9, SMAD3, TNFAIP6, MFSD8, POLR2A, RASA1, TERT, DNAJC13, SCT, PTPN11, IRGM, ZNF706, DDHD1, PSMC1, DNMT3A, GEMIN4, VPS18, TNFSF14, FAT4, CCL14, DDI2, SVIL, CDK5R1, PTS, TIFAB, RPL23, LCN1, RERE, MESP2, GNPTAB, GPRASP3, CD14, ORM1, FANCF, PAK1, PSMA5, MRPL46, NFKB2, MYH10, CIITA, AP1S1, SLC44A4, RUNX1, GCH1, REPIN1, CREBBP, CUL1, CACNG8, TNFRSF10A, SMOC1, FIP1L1, ACOT11, SFXN3, NOX4, MEFV, HLA-A, SLC45A3, BRCA2, POLR3B, TRMU, NKX3-1, LTBP3, UGDH, CPAP, RAN, CDC6, SNCA, RPS6KA3, KCNMA1, TGDS, SYVN1, SPP1, ZNF335, ASNS, TNP1, ANXA1, ANAPC2, TRIM34, LAT, ST3GAL5, NHERF1, PLXNA3, CRBN, IQSEC1, MAPKAPK2, SLC10A7, IL18RAP, ITGA2, SH3GL2, IGF1, ZNF148, P2RY6, SRP72, PIK3R5, TTC8, MYADM, UGP2, THBS4, NFKBIA, NRBP2, BCL2A1, SORT1, ITGA6, ZFP36L2, ABLIM1, CXCR4, SH3GL1, TBXA2R, HARS2, CALCOCO1, FANCG, ATP6V0D1, CD3G, CALM1, MDK, CDK10, TMEM67, NHERF2, COG1, SLC1A2, SLC6A4, PNKP, AP4E1, SLC2A4, SH3BP1, RPS2, LRP12, PIK3CA, MAP1B, PTGS2, CCNH, TRAPPC6B, MAK, TYK2, PFN1, NCBP1, NSD1, PIPOX, PHF6, ALKBH1, GRIA3, OR52L1, LZTFL1, OGG1, AOC2, APP, SLC25A20, NME1, SGCG, CCDC57, PFKFB2, RPA2, CLCN4, ENTPD7, NDUFS1, PTPN2, SOX4, CLCN7, RNF5, PSEN1, DMXL2, SLC23A2, P2RY1, ACAD11, ZBTB20, LCAT, IRF1, NUP153, EIF2AK4, COXFA4, CCR2, DPM3, CDK5RAP2, CCL5, FBXL8, KCND3, COL6A2, MAPK1, TCF4, UBE2N, UFM1, SAP30BP, PRTN3, STARD7, TAF1, CARD8, MTFMT, MRPL41, DGCR2, BCOR, RYR3, TREM2, RAD9A, PTPN12, MASP1, JPH2, RFC2, ZBTB7B, ROM1, IFT80, BMP2, MAN2A1, PIGG, IGHMBP2, CLOCK, NDUFB11, GHSR, HHEX, PEA15, KEAP1, CCL21, ABCC9, POLR1D, SH3GL3, LAMA2, HLA-C, SLC35A2, PLXND1, MYOT, FTL, COL7A1, RNF135, DNAJB1, ENPP1, SLC24A1, LAG3, PPP1R2, OPA3, CCL3L1, FDFT1, SORL1, ACOX3, PRKCZ, ADCK1, ARHGEF7, MSH2, CCR1, F8, SCN9A, ERCC2, HBE1, ANGPT1, HBB, MCOLN1, CD4, ERRFI1, GSK3A, SIX3, CHMP2B, PIGV, CD46, FAM20C, PRMT1, IRF6, PLAGL1, TCN2, PHOX2B, PAM, HRAS, MGAM, NEK11, KCNN3, ACTL6B, RGN, FAS, BCR, GSK3B, HOOK2, HDAC8, DOCK2, TRPC6, EHMT1, WDFY3, ARID1A, SLC37A4, TNFSF12, KIDINS220, MEF2C, KIF11, NSUN2, JAM3, DERL1, PLA2G6, APCS, MAPT, UBA52, CAMK2G, OFD1, SLC12A6, PICK1, KIFC3, SERPINE1, PTEN, DCHS1, RASIP1, PPM1F, CRB1, PIK3R4, DLD, TFAP4, OAT, NQO2, HRH2, IL5, MTMR9, TUBG1, SYT5, TYROBP, SV2A, GATA4, NEB, ZBTB7A, TGFBR2, RAD21, LTBP4, MMP26, CHCHD2, DLG3, HEG1, PRKDC, TNXB, DYRK1A, ZDHHC6, PODXL, HDAC4, TMTC4, SH3PXD2B, RPS6KA4, ITGB7, UBB, GLI3, MGP, HMX3, TRAPPC1, C1QB, SOCS1, PSME1, ACTB, PBK, RIT1, OR1D2, FOSL1, STAT1, TMOD1, PALS1, BARX2, RASGRF1, NUP54, ATP8B1, MYL2, OTX1, CDH1, FGF23, RPL26, SLC25A1, CD38, PIGH, TXN, CALM3, PLD1, RAB27A, PDXP, PRF1, IL2RA, FADD, CTCF, SERPINE2, PIGT, SLC25A24, TMSB10, GPAM, BCL2, IL1B, SNX10, STAG1, MLX, SRD5A1, OXTR, SRF, SOS2, UPF3A, SLC6A9, MRAP

Column: 12920_2022_1306_MOESM3_ESM.xlsx-GO_gene_sets_used_in_the_GSEA-Unnamed_152
Caption: Additional file 3. GO and KEGG gene sets used in the GSEA
Genes (883): PACS1, HMMR, CACHD1, LAMP1, RIT1, SDHD, RPL27, POLA1, FLCN, B4GALT7, PLA2G2A, UBE3A, PTPN2, MAP3K7, U2AF1, ANAPC1, CCBE1, COMT, VRK1, MRPL40, RPS6KA4, SLC6A4, STAT5B, MGST2, OGT, SOS1, FXYD1, AIPL1, GJA5, ANXA11, CDK5R1, EPAS1, BLK, ROCK1, LMX1B, ACTN4, APOA1, TRAIP, VAMP8, NRP1, PAFAH1B2, TFAM, TAF4, MAX, RPL7L1, BCLAF1, PIAS4, SKI, SFPQ, PAK1IP1, LMNA, BRIP1, RAB23, GNG8, PAIP2, ACHE, PSMA6, PLEK, PPP1R12A, TUBB, PLAU, FLNA, RP1L1, DOC2B, SCN3A, SHH, AVP, PLA2G6, TRAF6, GRIK2, GOT1, RGS2, GNAO1, NOTCH1, POLR3B, TOP1, SNX25, SCARB2, METTL3, SRPRB, HOMER2, ISL1, RORA, GBA2, PLCG2, RAB33B, ZMPSTE24, SRA1, SLC25A23, RPL8, NKX1-1, KIF2B, PICK1, GSK3B, IL27RA, TBCD, PSMC2, ORM2, FBN1, ATP2B1, COL12A1, GSPT1, KLF4, PRKAG1, RPL10, MYCN, IL18, SRF, LCN1, RAI1, NIPBL, FZD2, RARG, GLI3, PLOD1, NEFL, HLA-DRB1, GLT8D2, TBC1D24, SOCS3, SLC27A1, PIK3CG, DDC, LILRA5, APC, PTDSS2, GBA1, REEP1, SPTBN4, CCL5, SNX14, ZNF335, MMP1, GNAT2, SOX4, STXBP1, GPI, CAMK2D, NDUFB8, PIAS1, CPNE1, PAWR, NUCKS1, SIDT1, ARX, TRIM14, ATRX, NCOR1, COL20A1, IFT52, DENND4C, ALOXE3, ALS2, TULP3, SLC18A2, TRAPPC4, PIK3CA, SIRPG, PDGFB, PTPN13, SLC5A6, UCP2, ZNHIT3, SFRP2, SMARCE1, EPN1, PPP2R5D, RDX, SCN4B, PRKAG3, FIP1L1, ADAM19, SLC40A1, MAP2K3, BRSK2, LAX1, PAK1, TRIM5, MC1R, WDR1, KISS1R, ITPR1, OTX2, MADD, IRF8, IL10, FOXP3, KCNJ2, RPS6KA3, IRF4, SMO, ARFGAP1, IGF1, HYAL2, PBK, P2RX1, ITGB8, MECP2, MITF, SLC25A20, G6PD, MUC5AC, ALPK1, FZD9, LIG4, ANXA8, USH1G, DNAJA1, IKBKG, PTGS2, TNFRSF18, GSTZ1, SSBP1, MAP1B, STK3, NR2F2, ACTL6B, TRIP13, SP1, DNMT3A, PPP1CB, MAGEL2, SH3GL3, LGALS13, SETD1A, TGFBR1, BST1, GPM6A, TRPC5, BTC, CD74, SEMA3E, VAMP2, MSH2, EVC2, RBM28, ELN, KLHL7, ITGB4, LEF1, PADI6, ATP6V1A, P2RY1, ADIPOR2, NSUN2, GHRL, RILP, PSEN1, ITPKB, TSPYL2, SOX12, GPSM2, TLR2, GLT8D1, CCNB1, HSP90AA1, OR2AG2, LAMA3, CYP26B1, BANF1, NR1D1, TIFA, PNPT1, SCN10A, CD81, MTNR1B, ITGA1, ACO2, FLT4, LAMB2, IER3IP1, TMEM39A, ZAP70, NPR2, RTN4, ARG1, HIF1A, HK3, WDR12, L3MBTL3, INS, UBC, RCC2, MX2, RIPK1, LLGL2, KRTAP13-4, ANTXR1, OCRL, FOXP1, RRM2B, PEX1, GPC1, ASXL2, IRF5, PLD2, ZNF148, IFNG, HLA-DQB1, SERPINI1, HMGCL, SYNJ1, CHRNA9, JAG1, TMEM39B, AZIN1, KLK7, RAC2, SLC10A3, SLC6A12, SLC1A3, IL18R1, PRKCD, TSPO, SDK2, ETNK1, RPS5, AGL, GPR55, TTN, PIGN, RPA3, KCNQ1, CAPN1, VCL, PRKACA, MTMR14, ARSB, TJP2, OSBPL3, TXNL4A, SNRPN, ITCH, POGZ, ADNP, ADAM15, AURKA, RFXANK, SERPING1, RBPJ, WAS, RASAL1, POLG2, PRKCQ, TNFSF15, SLC25A12, UBE3B, ITGA2B, ERCC6, JUND, ALMS1, ARL13A, FARP2, OR1F1, PSMF1, HLA-DQA2, EIF2B5, PTK7, COLQ, TRIM54, KIFC1, FANCD2, CD63, EHMT1, IFNA21, NANOS2, ABCB11, MAP2K5, VAPA, MED12, TESC, USP9X, ERCC8, PRTN3, AP4E1, SUMO3, PCBP4, TMCO1, DERL3, VPS11, RPS27, PSME2, BCL2, VASP, NOG, HMBS, PKD1, RFC2, PSMD6, NNAT, ALDH1A2, MRPL47, PCYT1B, PRMT6, PAX8, SMPD1, EVL, PTPRC, LIMK2, GABRA5, CUL7, RAB3GAP1, TANC1, TMEM102, PEX11B, PELI1, UBIAD1, MAN2A1, GTSE1, MRPS16, NSDHL, TOMM20, ZDHHC3, SLC9A1, NPHP4, PMPCA, PSTPIP1, EFNB1, MMAA, MFAP4, FOXE1, HLA-DPA1, TAF12, STEEP1, MRPL32, OR51T1, DNAJB11, RPS20, CFAP418, RET, PSME1, OBSL1, NEB, CDH23, NME1, MCM8, P2RX4, TSC2, ATP6V0A2, FNBP1L, HEXB, AMMECR1, SCN5A, TINF2, PDE4B, CCL3, IL4, LSM7, APH1A, COL1A1, GP1BB, COX4I1, TFRC, VAV1, SMAD7, NDN, PIK3R4, LAT, BBS2, RPS7, AURKB, AP4B1, DNM2, CAMLG, CDKL4, ARFIP2, HAP1, WDR4, RAB3A, PHLDB2, TFR2, GTF2H2, MAPK3, AP3B2, BAG3, FXYD2, FOXC1, EP300, RAD51C, IGLL1, SGCG, TRPM2, PFKL, ARID1B, CACNG6, KRT9, RIMS3, DST, COX8C, GML, TWIST1, OPRM1, CUL1, VEGFA, INHBB, CLPB, SLC39A13, SLC39A8, CARD9, WDFY3, TALDO1, PPP2CA, PPARG, FRAS1, MRPL49, TMSB10, CCL25, TRAPPC6B, PLP1, MYOC, KCNE1, FOXRED1, CD207, CSPP1, C3, RREB1, PSMA2, SEMA4A, IL17RC, RGS5, ZFP36L2, NDUFAB1, AKT1, KCNN4, SDHB, IFT122, ELAC2, CAPZA2, FCGR2A, IDUA, CD79B, GSS, MCEE, CXCL10, SEC14L1, PSPC1, TRNT1, FRMPD4, AEBP1, CEP290, PEX16, PSAT1, NME2, C1QC, EXTL3, TASP1, PYCR1, GNE, AMELY, CARD11, LPL, TP53, HAVCR2, MCOLN1, SPG21, ONECUT1, CAV1, GDNF, IRS1, CANT1, HLA-DMA, PFN1, BST2, GRIN2A, ITGA3, SERTAD3, VRK3, PHF21A, IFT80, GTF2IRD1, VILL, ALG12, SERPINB11, LRP12, CAMK2B, CHD7, PIK3C2A, SYAP1, HLF, MBD4, F5, CHST11, GLP1R, IFT54, HBG1, SEH1L, ITLN1, IL2RB, IQGAP1, ZNF580, TSC1, WDR35, UBL5, FREM2, ITGA2, SLC5A5, NDST1, SEMA5A, OR11L1, TXNRD2, UNG, MYOG, GK2, RHOT1, FGFR3, PPP1CC, ADAM17, HSP90AB1, BMP2, SPAG9, PHACTR4, FOXC2, CNTNAP2, PNPO, EPHA4, HCCS, CD22, RAD21, ATAD3A, FAM50A, CCL16, WDR24, TRIM25, RNF113A, FAS, PTPRM, MIF, CORO7, PTS, RUVBL1, TRPC4, MYLK, STAR, ZW10, DOT1L, KDELR2, STX18, WDR45, DTNBP1, HIRA, SRCAP, HMGCR, TRPV4, RASGRP2, KCNJ10, ABCC6, PPIB, TFDP1, TGFBR3, SIX5, SDHA, ADIPOQ, TXK, SLC13A2, GFI1, POLR3H, CRYBA4, PGAM2, PAX1, PEX13, HLA-B, EDA, MDK, NFKBIA, KIT, LAMA2, DGCR2, TOP2B, RERE, PROKR2, TBC1D3B, AQP2, PTPN11, SCN9A, BFAR, SNX4, ZP3, SCRT2, SH2D1A, RFX4, ENPP2, AP3D1, TFAP2A, UBP1, APOBEC3B, SLC16A2, HRH1, SUCNR1, HTR2A, DLAT, TFG, AQP9, SESN2, ATXN2, MAPT, ARHGAP17, GJB3, LIMS2, LACRT, USP46, BCR, IL1B, TICAM2, LIF, MT1H, RIC3, PRKCSH, MTAP, GPAM, FUT8, CTR9, CCL4, PIGH, TREM2, TMED9, GRHL1, PYGB, APOA2, ATP8B1, GLUD2, GPR101, UPP1, KRAS, HERC5, GALT, AIFM1, NCF1, GLA, ATP6V1E1, PGAP1, PDE7B, TCF7L2, SUCLA2, RPL11, DDX3X, PLA2G3, SEMA4C, ADAMTS10, ITGA5, CSF2RB, PTPN6, RFPL1, PRNP, SDC1, NPC1, SMARCAL1, PAFAH1B1, ANAPC4, WAC, SLC6A7, STAG2, OR4F5, AP4S1, CEP57, HRAS, CDKL5, ANAPC2, SENP2, DMXL2, NSD1, MPV17, VDR, ARF1, NUBPL, GATA2, PRKCE, FGF23, LTBP4, SLC8A2, TUBB8, MEF2D, PSMD10, NF2, GUCA1B, MAF, ST3GAL3, OAT, TJP3, ALG10, SERPINB2, PHGDH, SHC1, MTM1, MRPL33, CLCN4, POU3F4, NOVA2, UBE2B, SERPINE1, FUS, RELA, RBBP8, CD46, SMAD4, SLIT2, PNKP, PRDM15, POMT2, PKHD1, SPOP, CHID1, TBX20, P2RX3, CHRNA10, SLC24A1, DDA1, MEIS2, CASP10, MCM3AP, OASL, HTRA1, WNT7A, DAZ2, RAB11B, KIF11, CD4, DDX3Y, PRMT1, NRAS, HNF4A, TMED7, ACADSB, PIK3R1, PQBP1, SSB, BAZ1B, L2HGDH, WIPI2, SSR1, VPS4B, HTRA2, VPS35, OR2A42, LDLR, MAPK1, HSPA5, NR3C1, OXSM, TAF15, CPAP, SP100, PFN2, ZC3H12A, SMAD3, PAK3, NONO, ADA, BRWD3, PSMD12, CDC20, MARK4, PTEN, GAL, ENTPD5, TUBD1, CDC25A, CD40, SCO2, SLC30A9, ATM, RIN2, IMPACT, IGHMBP2, MYO1C, PARP14, TNF, BBS9, RND2, WWOX, HMOX1, RAB1A, MMP28, ERCC4, PLAGL1, MYOZ1, PSMD13, SRY, RAC1, LRP1, PTPN3, TIMM10, PRDX6, UBE2L3
